Paper: PMC11666711
Gene lists read by software from the paper's tables and supplementary files (Rummagene). Names were converted to human gene symbols, whatever the organism studied; row order is not kept.

Column: 41392_2024_2087_MOESM2_ESM.docx-11-No
Genes (10): ADAM2, PAGE5, CAGE1, LIPI, MAGEC1, DDX43, MAGEC2, SYCP1, SAGE1, BRDT
